Paper: PMC11910912
Gene lists read by software from the paper's tables and supplementary files (Rummagene). Names were converted to human gene symbols, whatever the organism studied; row order is not kept.

Column: jir-18-3571.nxml-Table_1-Gene_Names
Genes (5): GAPDH, IL10, IL6, MUC2, TJP1
